Gene lists read by software from the paper's tables and supplementary files (Rummagene). Names were converted to human gene symbols, whatever the organism studied; row order is not kept.

Genes (41): GEMIN2 TUBB6 MSLN BUB1 DLGAP5 DEPDC1 COL8A1 MCM10 KLK6 CD36 AURKB LOXL1 CXCL1 KRT6B THY1 ATAD2 LRATD1 MRPL42 LGR5 NAP1L3 HSD17B2 COL5A1 CAVIN2 FRMD6 CCN1 ZFPM2 CXCL5 CENPK CKMT2 SPINK1 CHAC2 PRR15 CXCL10 STON1 CRISPLD1 KIF23 SIDT1 TPX2 FBN1 RBL1 PLA2G12B
Column: mmc1.pdf-2-Gene; mmc4.pdf-44-Gene

Genes (39): LDB2 IDO1 EGR3 PDZD2 EPHA3 CHGB CERCAM LAMP3 ENPP2 NTM ASPN MND1 FBXO5 CAV1 EPSTI1 PCSK9 MLLT11 CDH11 PDLIM7 BEX4 HAS3 ARMCX2 ASPM DNAAF2 LRIG3 BGN CENPE PPARG CCDC91 ANKEF1 NCR3LG1 FKBP1B ISLR PGCKA1 MMP11 CXCL9 FOSB OAS2 NDC80
Column: mmc1.pdf-2-Gene_1; mmc4.pdf-44-Gene_1

Genes (39): SFTA2 TAP2 ADAMTSL3 PLK4 B9D1 PRELID3B ZNF207 ARHGAP32 SKA1 PPP2R2C AGMAT TMEM176B TAP1 ZNF823 ANAPC5 STAT1 AMN TGIF1 ACTA2 SCML4 ASXL1 ZFP36L2 TTC9 PSMB9 ABCB10 VLDLR BAG1 ALDH5A1 ADORA3 ACAT2 USP9Y RNF157 ARHGAP11A POLE2 PM20D2 SMARCA1 TGFA AKR1C2 AADAC
Column: mmc1.pdf-2-Gene_2; mmc4.pdf-44-Gene_2

Genes (40): PLAT MARVELD2 PBX1 MASTL MTF2 MSH2 NFE2L3 NQO1 MRGBP NLGN4Y ORC1 NPR3 MIPEP PFDN4 MBLAC2 PCF11 MYO6 PEG3 PAQR3 PDIK1L MPHOSPH9 NPY1R MUC13 NLGN4X NEGR1 NUCKS1 MAP3K21 NOTCH3 PIGX MCEMP1 MARCO OCLN PDGFRB NT5E PARP9 LPL OVOL1 MPP7 NPEPL1 MKKS
Column: mmc1.pdf-2-Gene_3; mmc4.pdf-44-Gene_3

Genes (40): BAG2 GATM BRIP1 PDGFC GZMB SGO2 SPAG1 GZMA EPYC LOX RAD51AP1 C2CD4A AEBP1 AHNAK2 TTK CLDN11 TCEAL7 HNF4G E2F5 GAL SPARC PLAU HMCN1 DKK2 GIPC2 SAMD5 IL1R2 PLPP4 CMPK2 HELLS KRT6A GPR160 ESF1 SQLE KIF18A E2F8 SCEL TMEM71 EME1 PRELID2
Column: mmc1.pdf-3-NUF2; mmc4.pdf-45-NUF2

Genes (43): SCG2 TM4SF4 GPATCH2 SACK1D DEPDC1B FIRRM EAF2 ECRG4 BDP1 CETN3 CHL1 FUT4 COL18A1 AURKA GAS2L3 FAR2 TIMP3 GCNT2 APOL6 COL1A1 CXCL3 FLNA COL4A2 FBP1 ARID3A CXCL2 ANGPTL2 CENPH CEP55 CYP2S1 DKK1 DHCR7 CLMN ATOH1 CDA ABHD2 TSPYL5 FBLN1 CCL20 FBLN5 CEP83 COL3A1 APOD
Column: mmc1.pdf-3-RAVER2; mmc4.pdf-45-RAVER2

Genes (43): COCH CDC7 CSTF1 CDC25C CEP192 DSN1 BCL2L14 EOLA2 CHN2 COX7A1 EOLA1 DDIAS BCO1 BRAP DSEL BLACAT1 DDX17 COX5B BRCA2 CDC42 COL6A3 CDT1 COLEC12 CXCL11 CHRNA5 DLC1 CEP78 CFDP1 CDCA5 C14orf132 DUSP1 CEP128 BMP4 DDX31 DGKE DMRT2 CENPU CRLS1 COL6A1 RLIG1 CLIC4 DSCC1 BRCA1
Column: mmc1.pdf-3-BCL11A; mmc4.pdf-45-BCL11A

Genes (42): SCAI RNF150 SASS6 SEH1L STMN2 RSF1 PSMA7 SLC35G1 S1PR3 RAE1 RIOK2 RIF1 TBC1D31 SCG3 SRSF3 SRFBP1 RIT1 SPRTN RPL14 SPTBN1 SERPINE1 STIL SERPINH1 SYT1 RGS5 PLSCR1 RANBP2 RMI1 SPC25 RFLNB RAN SKA3 RNASEH2A TBCE PSMF1 PSMD3 RAB2A RCAN2 SFR1 PPWD1 RAPGEF6 PRICKLE1
Column: mmc1.pdf-3-PLRG1; mmc4.pdf-45-PLRG1

Genes (40): AKAP12 CEP76 AKR1C1 CDC6 CDCA7 ABCC4 ISM1 GINS1 PPP1R3C HMGCS1 MMP12 TENT5C CXCL13 EFNA2 CKB ADGRL2 SNORC MED13L VSIG4 ZNF367 EMILIN1 CCNB1 BMP7 TSPAN7 PRKD1 EGR2 CAVIN1 SGCE C4orf46 VSNL1 EFNB2 HTR2B AREG TMEM68 DNAJC6 TOP2A OLFML1 COMP CRYAB FBXL20
Column: mmc1.pdf-4-ANTXR1; mmc4.pdf-46-ANTXR1

Genes (39): PIP5K1B GTF2H3 PLAGL2 KIF11 MMP9 NLRC5 LEMD1 PDZD8 KLK8 MS4A7 HNF4A MOCS3 MYC MN1 MGME1 PDE1A NR1D2 IL7 IQGAP1 NANP LAMC2 PKIA LOXL2 NCAPH HMMR PARPBP MSMO1 OAS1 MYB NEIL3 OTC MTFR2 MLLT3 PKP2 NDRG3 NEK2 KLK7 MATR3 MMP19
Column: mmc1.pdf-4-GPX3; mmc4.pdf-46-GPX3

Genes (38): INTS2 FZD5 GSDMB GPSM2 KRT16 FLVCR1 GGH FXYD3 LAX1 KANK4 HTRA1 CIP2A FANCI KCNE3 EPB41L5 HJURP EFEMP2 LMNB2 FERMT2 KIF15 FABP5 GJB3 HMGCR ERCC6L LIPG ITGA1 FIBIN GINS2 EXO1 KIF20A GINS3 HOOK1 HAT1 GTSE1 F2RL1 GRP GNAS GATA6
Column: mmc1.pdf-4-EEF1D; mmc4.pdf-46-EEF1D

Genes (40): ZC3H14 TMEM35A TIPIN TXNIP ZNF700 TMEM237 TLCD1 WDR89 TGFB1I1 TRAPPC13 TMEM97 TMTC1 TMEM177 ZNF337 TXN TCFL5 TFDP2 TK1 MAP3K20 ZNF45 ZNF652 ZBED2 TTPA TXLNG ZYX YEATS4 TMEM176A TCEAL9 TGS1 WFS1 ZNF443 TMEM204 ZNF227 XKRX TIMELESS UBE2C TOP1MT TXNL4A TNMD VSIG2
Column: mmc1.pdf-4-TCEAL8; mmc4.pdf-46-TCEAL8

Genes (18): AURKB THY1 DEPDC1 TPX2 KIF23 FRMD6 BUB1 CAVIN2 FBN1 MCM10 LRATD1 CCN1 NAP1L3 CHAC2 ATAD2 STON1 DLGAP5 HSD17B2
Column: mmc3.xlsx-Nanostring_Normalized_Data-Unnamed_0

Paper: PMC11384724
